Source: Rummagene, which extracts columns of genes from supplementary tables. Genes are given as human symbols even where the study used another organism, and not in the table's order.

Genes (1332): AAR2, AASDHPPT, ABCB7, ABHD14B, ABHD3, ABL1, ABR, ACBD3, ACYP1, ADAM17, ADGRG1, ADIPOR1, ADM, ADNP2, ADPRS, AGAP6, AHI1, AKAP11, ALDH1B1, ALG13, ALKBH5, AMOTL2, AMZ2, ANAPC16, ANGEL2, ANKRD40, ANKRD42, ANKRD49, ANKS6, ANP32A, ANXA7, AP1M2, AP1S1, AP1S2, AQR, ARC, ARF1, ARF4, ARF5, ARFGEF1, ARHGAP11B, ARHGAP5, ARID1A, ARK2N, ARL4A, ARL5B, ARL6IP1, ARMC5, ARMCX3, ARMCX6, ARRDC3, ARRDC4, ASB6, ASCC2, ATAD2, ATF3, ATN1, ATOX1, ATP11A, ATP1A1, ATP1A3, ATP1B1, ATP5F1E, ATP5MC1, ATP6V0A1, ATP6V0C, ATP6V1E1, ATP6V1G1, ATRAID, ATRN, ATXN1L, AUNIP, AXIN2, AZI2, B3GALNT1, B4GALT5, BACE2, BAG1, BAG5, BAHD1, BAZ1A, BAZ2A, BBIP1, BCAR3, BCORL1, BCR, BHLHE40, BICD2, BICRA, BLCAP, BLMH, BLOC1S2, BMP1, BMS1, BOD1L1, BOP1, BPNT1, BRCC3, BRF2, BTBD1, BTG1, BTG2, BUD13, BUD31, BZW1, BZW2, C10orf88, C11orf68, C12orf43, C14orf119, C15orf61, C1orf122, C1orf174, C2CD2L, C3orf38, C4orf46, C5orf22, C5orf24, C6orf132, C6orf136, C6orf62, C8orf82, C9orf78, CACYBP, CAMLG, CAMSAP1, CAND1, CANX, CAP1, CAPN10, CAPZA2, CARD10, CARD19, CARNMT1, CASP7, CAVIN1, CBLL1, CBX2, CBX3, CBX4, CBX8, CC2D1A, CCDC138, CCDC174, CCDC43, CCDC50, CCDC59, CCDC6, CCDC86, CCN1, CCN2, CCNB1IP1, CCNDBP1, CCNF, CCNH, CCS, CD163L1, CD63, CD81, CDC26, CDC37, CDC42, CDC42BPA, CDC42EP3, CDC42EP4, CDC45, CDC5L, CDC6, CDCA4, CDCA7L, CDIP1, CDK17, CDK2AP2, CDK8, CDKN1B, CDKN2A, CDKN2AIP, CDKN2C, CDX2, CENPF, CEP295, CEP76, CEP85, CFAP97, CFL2, CHAMP1, CHCHD2, CHD1, CHD1L, CHD8, CHMP4B, CHMP4C, CHMP5, CHPF, CHPF2, CHST15, CIBAR1, CIP2A, CITED2, CKAP2L, CKS2, CLK3, CLP1, CMTR2, CNN3, CNOT11, CNP, CNPPD1, CNPY3, COA3, COA4, COA6, COMMD5, COPA, COPB1, CORO1C, COX5B, COX6A1, COX7B, COX7C, COX8A, CRBN, CRCP, CREB3, CRIP1, CRKL, CRLF3, CRNKL1, CSNK2A2, CSRNP1, CST6, CSTF1, CSTF3, CTBS, CTCF, CTR9, CTSC, CTU1, CUL9, CWC15, CWC22, CYCS, CZIB, DAB2IP, DAPK3, DARS2, DBP, DCAKD, DCLRE1B, DCTN1, DCTN3, DCTPP1, DCUN1D2, DDI2, DDIT4, DDRGK1, DDX18, DDX24, DDX6, DEDD, DEDD2, DENND1A, DERL2, DGCR8, DHCR24, DHCR7, DHDDS, DHFR, DHODH, DHX36, DHX8, DIABLO, DIDO1, DKK1, DLG5, DLX2, DNAAF3, DNAJA2, DNAJB4, DNAJB9, DNAJC14, DNAJC21, DNAJC25, DNMBP, DNTTIP2, DPF2, DPP9, DPY19L4, DR1, DRG1, DSTN, DTD2, DTWD1, DUSP1, DUSP14, DUSP4, DUSP5, DUSP6, DUSP7, DUSP8, DYNLRB1, E2F2, E2F8, ECE1, ECHS1, EDC3, EDN1, EFNB2, EGR1, EGR2, EIF2B1, EIF2S1, EIF3F, EIF4E, ELF1, ELF3, ELK3, ELL, ELOA, ELOVL6, EMC10, EMC2, EML2, ENDOG, ENDOV, ENSA, ENTPD2, ENY2, EOLA1, EOLA2, EPN2, EPRS1, EPS8, ERH, ERI2, ERLIN1, ERP29, ESCO2, ESF1, ETS2, ETV3, EXOC3, EXOSC4, F11R, F2RL1, FABP5, FADD, FAM110C, FAM135A, FAM149B1, FAM168B, FAM89B, FANCM, FARP1, FASTKD2, FBRS, FBXL16, FBXO21, FBXO31, FBXO33, FBXO5, FBXW2, FBXW7, FCF1, FEM1B, FEM1C, FEN1, FGFR1OP2, FGFRL1, FIZ1, FKBP1A, FKBP3, FKBPL, FN3KRP, FOS, FOSB, FOSL2, FOXN2, FOXP4, FRG1, FRS2, FYTTD1, G6PD, GABARAP, GABPA, GADD45GIP1, GAR1, GART, GATA2, GATAD2A, GCC1, GDE1, GDF15, GEM, GEMIN4, GEMIN5, GEMIN6, GET1, GFM1, GGNBP2, GHITM, GID8, GINS2, GIT2, GJB2, GJB3, GJC1, GLA, GLB1, GLE1, GLG1, GLRX5, GLUL, GMEB2, GNA11, GNA13, GNAI1, GNL1, GNL2, GORASP2, GOSR2, GPANK1, GPAT4, GPATCH3, GPN3, GPRC5A, GPX1, GRPEL1, GRPEL2, GRWD1, GTF2E2, GTF3C4, GTPBP1, GTSE1, GULP1, GUSB, H2AZ2, HAPSTR1, HAT1, HAUS3, HBEGF, HCCS, HDIP1, HEATR1, HECTD3, HELQ, HELZ, HES1, HIF1A, HIGD2A, HIPK1, HIPK3, HK2, HLA-C, HMG20A, HMGB3, HMGN2, HMGN4, HNRNPU, HNRNPUL1, HNRNPUL2, HOXA10, HOXA11, HOXB4, HOXB5, HOXB7, HOXB8, HPCAL1, HS3ST1, HSBP1, HSF2, HSPA13, HSPA4, HSPA5, HSPE1, HTATIP2, HTR7, HYAL2, ICE1, ID2, ID3, IFFO2, IFIT5, IFITM1, IFITM2, IFNGR1, IFRD1, IFT52, IKZF5, ING1, INO80, INSIG1, INTS12, INTS6, IP6K1, IQCE, IRF2BP2, IRS2, ISCA2, ISG20L2, ITCH, ITGA5, ITGAE, ITGB1, ITPRIP, IWS1, JAG1, JMJD4, KBTBD2, KCMF1, KCNK5, KCTD5, KDM2A, KDM5B, KEAP1, KHNYN, KIF11, KIF21A, KIF2A, KLC3, KLF10, KLF2, KLF4, KLF5, KLF6, KLHL7, KMT2E, KPNA1, KPNA2, KPNA3, KPNA6, KRAS, LAMC1, LAMP2, LAMTOR4, LAP3, LARP6, LATS2, LEMD3, LENG1, LEO1, LGALS1, LGALSL, LIF, LIMA1, LIN7C, LLPH, LMAN2, LMNB1, LRATD2, LRFN4, LRR1, LRRC14, LRRC47, LRRC8A, LSM7, LSS, LYN, LYRM2, MAD1L1, MAD2L1BP, MAFF, MAFG, MAFK, MAGEB2, MAGI1, MAN1A1, MAN2B2, MANBA, MANEAL, MAP1LC3B, MAP2K1, MAP2K3, MAP3K20, MAPK1, MAPK7, MAPKAPK2, MARCKS, MARVELD1, MAT2B, MAVS, MCM2, MCM7, MDFI, MDM2, MED1, MED10, MED17, MED19, MED21, MED26, MED28, MED8, MEPCE, METAP2, METRNL, METTL14, METTL16, METTL9, MEX3D, MFAP1, MFHAS1, MFN1, MGAT1, MICB, MID1, MID1IP1, MIDEAS, MIER1, MIER3, MIF4GD, MKRN1, MKRN2, MOAP1, MOGS, MPHOSPH10, MPLKIP, MPV17L2, MRM3, MROH1, MRPL15, MRPL16, MRPL19, MRPL23, MRPL27, MRPL28, MRPL36, MRPL41, MRPL44, MRPL46, MRPL49, MRPL50, MRPL54, MRPL9, MRPS17, MRPS24, MRPS30, MRPS35, MSANTD4, MSMO1, MSN, MSTO1, MSX1, MT2A, MTERF3, MTERF4, MTFP1, MTG1, MTLN, MTMR6, MTPAP, MUL1, MXRA7, MYADM, MYC, MYH10, MYL12B, N4BP3, NAA15, NAA25, NAA38, NAA40, NAA50, NAB1, NABP1, NAMPT, NARF, NCAPH, NCOR1, NDC1, NDST1, NDST2, NDUFA12, NDUFA13, NDUFAF7, NDUFB11, NDUFS5, NDUFS6, NDUFV2, NDUFV3, NEDD4L, NEIL2, NEK6, NELFCD, NEU1, NFE2L2, NFE2L3, NFIC, NFKBIA, NFKBIE, NGDN, NHP2, NKAPD1, NKIRAS2, NKRF, NME2, NOA1, NOAZFP, NOCT, NOL12, NOL3, NOL9, NOP10, NOP9, NPW, NR1D2, NR1H2, NR2C1, NR2F1, NR2F2, NR2F6, NR4A2, NRAS, NRBF2, NRIP1, NSA2, NSDHL, NSFL1C, NT5E, NUAK2, NUDT16, NUDT21, NUFIP1, NUP62, NVL, NXN, NXT1, OARD1, OAZ2, OBI1, OCEL1, OCLN, OGDH, OGFOD1, ONECUT3, ORC4, OSBP, OSBPL5, OSBPL7, OSER1, OVCA2, OVOL1, PABPN1, PAGR1, PAIP1, PARD6B, PASK, PAWR, PBDC1, PCGF6, PDCD7, PDCL, PDE12, PDE4B, PDGFB, PDIA3, PDIA4, PDRG1, PDXP, PELO, PEX12, PEX26, PFKFB3, PGAM1, PGK1, PGM2, PHAF1, PHAX, PHB1, PHF13, PHF2, PHKA2, PHLDA1, PHLDA2, PHLDA3, PHPT1, PHTF2, PIAS3, PIGG, PIGL, PIGS, PIM1, PIP4P1, PLAAT3, PLAUR, PLD6, PLIN3, PLK2, PLPBP, PLPP2, PMAIP1, PMPCA, PMS2, PNO1, PNP, PNRC2, POFUT2, POFUT4, POLR1B, POLR1F, POLR2C, POLR2D, POLR2F, POLR2J, POLR2J3, POLR2K, POLR2L, POLR3C, POLR3D, POMP, POP7, PPAT, PPFIA1, PPIB, PPIG, PPIH, PPM1A, PPM1D, PPP1R10, PPP1R15A, PPP1R15B, PPP1R26, PPP2CA, PPP2R2A, PPP2R5E, PPP3CC, PRAG1, PRDM4, PRDX1, PRKACB, PRMT2IP, PROSER2, PRR13, PRSS8, PSENEN, PSIP1, PSMA6, PSMB7, PSMC1, PSMC2, PSMC3, PSMC6, PSMD10, PSMD12, PSME1, PSMG3, PTBP2, PTDSS1, PTK7, PTRH1, PUS3, PWP1, RAB11A, RAB24, RAB3A, RAB3GAP1, RAB5A, RAB7A, RAB8A, RAD1, RAE1, RALBP1, RAMAC, RANBP1, RANBP2, RANBP9, RARS1, RASA1, RASL11A, RBAK, RBM14, RBM17, RBM19, RBM48, RBM7, RBMS1, RBMX2, RBSN, RCHY1, RDH13, REXO4, RFC1, RFC3, RGMB, RGS16, RGS2, RGS3, RHOBTB3, RHOC, RING1, RIOK2, RIOK3, RIPK2, RIPK4, RLF, RLIM, RMDN3, RNF11, RNF111, RNF114, RNF13, RNF138, RNF139, RNF14, RNF145, RNF168, RNF20, RNF215, RNF4, RNF43, RNF6, RNPEP, ROCK2, RP9, RPF1, RPL14, RPL15, RPL19, RPL22L1, RPL23, RPL29, RPL34, RPL35A, RPL36AL, RPL37, RPL38, RPL39, RPL6, RPP14, RPP25L, RPRD1B, RPS10, RPS26, RPS27, RPS27A, RPS6KA3, RPUSD2, RPUSD4, RRM2, RRP15, RRP36, RSBN1, RSBN1L, RSL1D1, RSL24D1, RTCB, RTL6, RTRAF, RTTN, RYBP, S100A14, S100A16, S100A6, S100PBP, SAC3D1, SACK1D, SAFB, SAP18, SART1, SBDS, SBNO1, SCAF8, SCO1, SCO2, SCYL2, SDCCAG8, SDE2, SDF2, SDF2L1, SEC14L1, SEC24D, SEC61B, SEC62, SECISBP2, SELENOH, SELENOS, SEMA4C, SERBP1, SERF2, SERINC1, SERP1, SERPINB1, SERPINE1, SERPINH1, SERTAD1, SERTAD3, SF3A1, SF3B4, SGO1, SGSH, SH3BGRL3, SH3BP4, SH3BP5L, SH3KBP1, SH3RF1, SIAH2, SIK1, SIKE1, SIRAL1, SIRT1, SIVA1, SIX4, SKA2, SKIC3, SKP1, SLC10A3, SLC25A10, SLC25A23, SLC25A28, SLC25A30, SLC25A33, SLC25A5, SLC30A1, SLC35A1, SLC35E1, SLC35F3, SLC61A1, SMARCE1, SMC2, SMC6, SMG8, SMIM12, SMIM15, SMIM26, SMUG1, SMYD2, SNAI1, SNAPC2, SNAPC3, SNIP1, SNRNP25, SNRPA, SNRPD3, SNRPE, SNX19, SOCS2, SOX9, SP3, SPATA2, SPATS2L, SPCS2, SPDL1, SPRY2, SPRY4, SPTY2D1, SRA1, SRF, SRP14, SRPK2, SRPRB, SRPX, SRR, SRXN1, SSBP1, SSH2, SSR2, SSU72, SSX2IP, STARD7, STIM2, STK17A, STK36, STK38, STK4, STMN1, STRN3, STX16, SUMO2, SUPT6H, SUPT7L, SUPV3L1, SUV39H2, SYBU, SYF2, SYT1, TAB2, TACC1, TAF4, TAF5L, TAF6, TAF6L, TANK, TARDBP, TARS1, TASOR, TBC1D15, TBC1D23, TBCE, TDP2, TENT5A, TERF2IP, TET3, TFCP2, TGFA, TGFBR2, TGS1, THAP1, THBS1, THG1L, THOC3, THUMPD1, TICRR, TIMM10B, TIMM13, TIMM22, TIMM23, TIMM29, TIPARP, TIPIN, TJP1, TLCD5, TLE3, TMED4, TMED9, TMEM102, TMEM107, TMEM115, TMEM131L, TMEM141, TMEM165, TMEM167A, TMEM177, TMEM184C, TMEM200A, TMEM201, TMEM208, TMEM222, TMEM223, TMEM39A, TMEM41A, TMEM80, TMEM94, TMF1, TMSB4X, TMUB1, TNFAIP1, TNFAIP3, TNFRSF10D, TNIK, TOB1, TOB2, TOE1, TOMM22, TOMM6, TOMM70, TOP3A, TOR1A, TOR4A, TP53BP2, TP53RK, TPBG, TPRKB, TRAFD1, TRAPPC5, TREX1, TRIAP1, TRIM56, TRIR, TRMT10C, TRMT6, TRPM7, TSC22D2, TSLIG3A, TSPYL2, TSSC4, TSTD1, TTC1, TTC38, TTC9C, TTF1, TTI1, TUBA1B, TUBA4A, TUBB2A, TUBGCP3, TUFM, TUFT1, TULP3, TUSC2, TUT7, TVP23B, TWF1, TXLNG, TXN, TXN2, TXNL1, TYW5, UAP1, UBALD2, UBB, UBE2G1, UBE2I, UBE2N, UBL7, UBR4, UGCG, UGGT1, UIMC1, UNC50, UNG, UQCC3, UQCC5, UQCRFS1, URB2, URGCP, USP38, USP8, USP9X, UTP11, UTP14A, UTP15, UTP18, UTP23, UVSSA, VAPA, VEGFB, VEZF1, VGF, VIRMA, VMA12, VMA22, VPS11, VPS13B, VPS18, VPS25, VPS37B, WBP11, WDR4, WDR82, WDR89, WHAMM, WIPF2, WNK1, WNT16, WRAP53, WTAP, WWC1, WWC2, WWTR1, XAB2, XIAP, XRCC4, YIF1B, YIPF5, YRDC, YWHAG, ZBTB11, ZBTB20, ZBTB24, ZBTB33, ZBTB39, ZBTB43, ZBTB49, ZBTB5, ZBTB6, ZBTB7A, ZBTB7B, ZBTB9, ZC3H12A, ZC3H15, ZC3H4, ZC3HAV1, ZCCHC7, ZDHHC13, ZFAND2A, ZFC3H1, ZFP36, ZFX, ZFYVE27, ZIC2, ZIC5, ZKSCAN5, ZMYM3, ZMYM5, ZMYND19, ZNF106, ZNF165, ZNF180, ZNF184, ZNF200, ZNF215, ZNF217, ZNF251, ZNF264, ZNF267, ZNF275, ZNF280D, ZNF281, ZNF296, ZNF316, ZNF324, ZNF335, ZNF35, ZNF394, ZNF408, ZNF410, ZNF414, ZNF428, ZNF496, ZNF503, ZNF511, ZNF512B, ZNF513, ZNF526, ZNF543, ZNF544, ZNF57, ZNF574, ZNF584, ZNF592, ZNF593, ZNF597, ZNF622, ZNF639, ZNF687, ZNF689, ZNF696, ZNF746, ZNF768, ZNF776, ZNF777, ZNF787, ZNF83, ZNFX1, ZPR1, ZRANB1, ZSCAN29, ZSCAN9, ZSWIM6, ZSWIM7, ZSWIM8, ZUP1
Column: ncomms15522-s6.xlsx-Venn_Diagram_WT_specific_genes-RPS11
Caption: Supplementary Data 5Gene Set Enrichment analysis of splicing modulator regulated genes in PHF5A WT and PHF5A Y36C cell lines

Genes (1169): AADAT, AAGAB, ABCA2, ABCB6, ABCC10, ABHD16A, ABI2, ABLIM1, ABTB2, ACAD8, ACADM, ACBD6, ACLY, ACOT11, ACOT7, ACSF2, ACSF3, ACTR1A, ACTR3B, ACTR8, ADA, ADAM19, ADAMTS14, ADAMTSL5, ADAP2, ADARB1, ADGRA3, ADISSP, ADK, AEBP2, AFF4, AFTPH, AGPAT2, AGPAT3, AGPAT5, AGPS, AHCYL1, AHDC1, AIDA, AJUBA, AK4, AKAP9, AKIP1, AKR1B1, AKT2, ALAD, ALCAM, ALDH3A2, ALDH4A1, ALG1, ALG12, ALG9, ALKBH6, AMPD3, ANAPC7, ANKRD18A, ANKRD54, ANKS1A, ANKS3, ANO8, ANP32E, ANXA6, AP1B1, AP1M1, AP2A1, AP2B1, AP3B1, AP3M1, AP4M1, AP5Z1, APAF1, APBA3, APBB3, APEX2, APH1A, APIP, APPL1, ARAP1, ARAP3, ARB2A, ARHGAP1, ARHGEF16, ARHGEF18, ARHGEF3, ARHGEF4, ARL14EP, ARMC10, ARMC6, ARPC1A, ARPC2, ARPC4, ARVCF, ASAH1, ASAH2B, ASB1, ASCC1, ASCC3, ASF1B, ASPSCR1, ATG13, ATG9A, ATIC, ATP13A2, ATP5F1A, ATP5MC2, ATP5PO, ATP6V1C1, ATPAF1, ATR, ATRIP, ATRX, AUH, B4GALNT1, B4GALT2, B4GALT3, BCAP31, BCAS4, BCL2L13, BDH1, BECN1, BFAR, BID, BIN1, BKGD, BLTP1, BNIP3, BOK, BORA, BRAF, BRAT1, BRD7, BTBD10, BTBD2, BTBD3, BTRC, C12orf75, C15orf40, C16orf46, C19orf47, C1D, C1orf159, C2CD5, C3orf52, CABIN1, CACNA1H, CALD1, CAMK1, CAMTA1, CAMTA2, CAPG, CARM1, CASP3, CBFA2T3, CBLC, CBR4, CBX5, CC2D1B, CCDC112, CCDC25, CCDC51, CCDC66, CCDC90B, CCHCR1, CCNI, CCNQ, CCNY, CD164, CD55, CD9, CDC14B, CDC25C, CDC42BPG, CDC7, CDH24, CDK5RAP2, CENPA, CENPK, CENPM, CENPV, CENPW, CEP104, CEP20, CEP57, CEP57L1, CEP72, CFAP410, CFDP1, CHCHD10, CHCHD5, CHD4, CHID1, CHKA, CHRNA5, CIAO2A, CIT, CKS1B, CLCN2, CLCN7, CLDN15, CLDN7, CLIP4, CLNS1A, CLPB, CLPTM1, CLPX, CLSPN, CLTA, CMPK1, CMTM8, CNIH4, CNKSR1, CNOT6, CNTROB, COA8, COL18A1, COMMD10, COPG1, COPS8, COQ6, COQ8A, COQ8B, COX17, COX5A, COX7A2, CPA4, CPAP, CPSF2, CRACR2A, CRK, CRLS1, CROCC, CRYZ, CRYZL1, CSTPP1, CTNNBL1, CTRL, CTSB, CTSL, CUEDC2, CUL5, CUTC, CUX1, CYB561D2, CYB5R3, CYFIP1, DAG1, DARS1, DCAF13, DCAF17, DCP1A, DCTN2, DDB2, DDHD2, DDX19B, DDX60L, DEAF1, DEF6, DELE1, DENND11, DENND2D, DENND5A, DENND5B, DENND6A, DENR, DFFB, DGCR6L, DHX16, DHX35, DHX37, DHX40, DIAPH1, DIAPH3, DIMT1, DIP2A, DIP2B, DIS3L, DIS3L2, DLD, DLST, DMTN, DNAJA3, DNAJB2, DNAJC1, DNAJC19, DNAJC4, DNAJC7, DNMT3B, DOCK9, DOK4, DPCD, DPH1, DPM1, DPY19L1, DSP, DVL3, EARS2, EBPL, ECHDC1, ECHDC2, ECSIT, EED, EEF2K, EEF2KMT, EGFL7, EGLN1, EHF, EIF2AK2, EIF4A1, ELAC2, ELAVL1, ELMO3, ELP3, EME2, ENTPD4, EPB41, EPB41L2, EPHB4, EPOR, EPS15, EPS15L1, EPS8L1, ERAL1, ERC1, ERLEC1, ERO1A, ESD, ESYT2, ETFA, ETV4, EVA1B, EVA1C, EXOC5, EXOSC7, EZH1, FAAH, FAM111A, FAM120B, FAM131A, FAM133B, FAM168A, FAM193B, FAM219B, FAM241B, FAM53B, FANCD2, FARSA, FBH1, FBXL19, FBXL3, FBXO17, FBXO38, FBXW11, FBXW9, FCHSD1, FES, FGFR3, FKBP2, FKBP8, FLCN, FLVCR1, FLYWCH2, FOCAD, FPGS, FRAS1, FSTL3, GAMT, GATD3, GCDH, GCLC, GCLM, GDI2, GEN1, GFM2, GLI4, GLMN, GLMP, GLRX3, GMEB1, GMFB, GNB1, GNB3, GNPAT, GNPDA1, GOLGA3, GOLGA8B, GOLIM4, GOLM2, GON4L, GORASP1, GOSR1, GPATCH2, GPC1, GPR107, GPSM1, GRB7, GRIPAP1, GRN, GRTP1, GSK3A, GSK3B, GTF2H3, GTF3C3, GUF1, HACD3, HACL2, HADHA, HAS3, HAUS1, HAUS7, HCFC1R1, HEATR6, HEMK2, HIBCH, HINFP, HIPK2, HMBS, HMGXB4, HNRNPLL, HPS5, HSDL2, HSH2D, HSPG2, HYCC1, HYI, HYLS1, ICE2, ICMT, ICOSLG, IFNAR2, IFNGR2, IFT122, IFT20, IFT25, IFT43, IFT54, IGHMBP2, IKBIP, IKBKB, IL27RA, IL4R, ILKAP, IMMT, IMPA1, INSIG2, INTS14, INTS3, INTS8, IPO11, IPO9, IQANK1, IQSEC1, IRF9, ISOC2, ITFG2, ITGB1BP1, ITGB4, ITGB5, ITPK1, JADE2, JKAMP, JOSD2, JTB, JUP, KANK2, KATNBL1, KCNAB2, KCNG1, KCNH3, KCTD13, KCTD15, KCTD17, KCTD9, KDM1B, KIAA0040, KIAA0319L, KIAA0930, KIF13A, KIF20B, KIF9, KLHDC10, KLHDC3, KLHL20, KLHL42, KNTC1, KRTCAP3, KTN1, L3MBTL2, L3MBTL3, LAMTOR3, LAPTM4B, LARP1B, LARS1, LARS2, LCLAT1, LCORL, LDAH, LDLRAD3, LEMD2, LEPROTL1, LIAS, LIG3, LLGL1, LMBR1L, LONP2, LPGAT1, LRBA, LRCH3, LRIF1, LRRC20, LRRFIP1, LSM1, LSM2, LSM6, LTO1, MACROH2A2, MADD, MAGOH, MAGOHB, MAL2, MALL, MAN1B1, MANBAL, MAP2K2, MAP3K3, MAP3K6, MAP4K4, MAP4K5, MAP7, MAPK15, MAPK8IP3, MAPKAP1, MAPKAPK3, MAPKAPK5, MARF1, MARVELD2, MARVELD3, MAST1, MAU2, MBD6, MBIP, MCAM, MCCC2, MCM6, MCOLN1, MEAK7, MED12, MEF2A, MEST, METAP1, METRN, METTL15, METTL5, METTL6, MFAP2, MFGE8, MGA, MGST1, MICAL2, MIER2, MKKS, MKNK1, MKX, MLXIPL, MMP15, MMS22L, MNAT1, MND1, MON1B, MON2, MOSMO, MPHOSPH6, MPI, MPP3, MPP7, MRPL35, MRPL48, MRPL58, MRPS16, MRPS18A, MRPS27, MRS2, MRTFB, MTCH2, MTCL1, MTFR1L, MTG2, MTHFD1, MTHFD1L, MTHFD2L, MTMR12, MTMR14, MTMR3, MTNAP1, MTO1, MTOR, MYBL2, MYCBP2, MYL6B, MYL9, MYO5A, MYRF, MYSM1, MZF1, MZT2B, NAA35, NAGK, NANS, NAPG, NAXE, NCOA1, NDC80, NDEL1, NDFIP2, NDUFA2, NDUFAF2, NDUFB1, NDUFB5, NDUFB9, NDUFS1, NDUFS8, NECAP2, NEDD1, NEMF, NEMP1, NENF, NFIA, NFIX, NFKBID, NFYB, NGLY1, NHERF2, NIF3L1, NIPA1, NIPBL, NIPSNAP2, NKD2, NME1, NMRAL1, NMT2, NOMO3, NOS3, NOTCH1, NPLOC4, NPR2, NPRL3, NPTN, NQO1, NR1H3, NRBP2, NRDE2, NRF1, NSL1, NSMCE1, NT5C3B, NTPCR, NUB1, NUBP1, NUCKS1, NUDCD1, NUDT1, NUP155, NUP210, NUP37, NUS1, OCRL, ODF2L, ODR4, OGFOD2, OLA1, OMA1, ORC3, ORMDL1, OSBPL6, OSMR, OST4, OSTF1, OTUD5, OXR1, P4HA1, PABPC1L, PACC1, PACS2, PAK4, PAN2, PAN3, PANX1, PAQR5, PARD3, PARK7, PARL, PARP4, PATL1, PAXIP1, PBRM1, PCBP4, PCGF2, PCLAF, PCNX1, PCNX4, PCSK9, PCYT1A, PCYT2, PDAP1, PDCD10, PDCD6, PDCD6IP, PDHA1, PDLIM5, PDLIM7, PEDS1, PEX14, PFDN6, PGD, PHACTR4, PHF14, PHF8, PHYKPL, PIAS4, PIK3CB, PIP4K2B, PIP5K1C, PITHD1, PITPNA, PJA1, PLA2G12A, PLD3, PLEK2, PLEKHG2, PLEKHG4, PLOD1, PLOD2, PMM1, PNPLA6, PNPO, POC1A, POLD4, POLDIP2, POLE2, POLM, POLQ, POLR3A, POLR3F, POLR3GL, POR, PPA1, PPARD, PPARGC1B, PPIL2, PPIP5K2, PPP1R12A, PPP1R8, PPP2R1A, PPP2R1B, PPP3CA, PRDX5, PRICKLE3, PRKAA1, PRKD2, PRKRA, PRMT2, PRMT7, PROM1, PROSER3, PRPF18, PRPSAP1, PRR22, PRR5, PRUNE1, PRXL2B, PSAP, PSEN2, PSMA5, PSMB1, PSMB2, PSMB3, PSMD1, PSMD5, PSMD9, PSME3, PSMG1, PSMG2, PSMG4, PSTPIP2, PTBP3, PTER, PTGR1, PTMS, PTPMT1, PTPN11, PTPN18, PTPN2, PUS7, QSER1, QTGAL, R3HDM1, RAB14, RAB1A, RAB2A, RAB40B, RAB4A, RABAC1, RABEP1, RABGGTA, RAD50, RAD51AP1, RAD52, RAD54L2, RAI1, RALY, RAP1B, RAP1GDS1, RAPGEF1, RARS2, RASGEF1A, RAVER2, RBFA, RBFOX2, RBM23, RBM41, RBX1, RCCD1, RCOR3, RECQL, RECQL5, REEP3, RELL2, RFC2, RFXANK, RGL2, RGL3, RGS10, RGS14, RGS19, RHBDF2, RHPN1, RIC1, RIN3, RIPOR1, RMI1, RNASEH2B, RNF10, RNF185, RNF207, RNF214, RPA1, RPF2, RPIA, RPP21, RPP30, RPP40, RPUSD3, RRAS, RRM1, RRP1B, RSU1, RUBCN, RUFY1, RUNX3, RUVBL1, RWDD2B, RYK, SACS, SARAF, SBNO2, SCAMP1, SCAMP2, SCAMP3, SCFD1, SCLT1, SCMH1, SCNN1A, SCOC, SCRN2, SCYL3, SDHC, SEC11A, SEC61A2, SECISBP2L, SELENOI, SELENOM, SELENON, SEMA4B, SETD3, SETMAR, SEZ6L2, SFI1, SFT2D2, SFXN1, SFXN3, SGCB, SGPL1, SH3BP5, SH3RF2, SH3TC2, SHANK3, SHMT1, SHTN1, SIN3B, SIPA1, SIPA1L3, SIRAL2, SIRT6, SKP2, SLC11A2, SLC12A7, SLC12A8, SLC12A9, SLC16A5, SLC25A12, SLC25A14, SLC25A15, SLC25A17, SLC25A29, SLC27A4, SLC30A6, SLC33A1, SLC35C1, SLC35D4, SLC38A5, SLC39A11, SLC39A6, SLC44A2, SLC4A11, SLC4A3, SLC6A6, SLC71A2, SLC7A2, SLC8B1, SLC9B2, SMAD2, SMAD4, SMARCA4, SMARCC1, SMARCD3, SMCHD1, SMS, SMU1, SNAPIN, SNCG, SNUPN, SNX1, SNX2, SNX6, SNX7, SORBS3, SOS1, SP100, SPAG7, SPAG9, SPATA2L, SPCS1, SPG21, SPG7, SPHK2, SPPL3, SPRING1, SPRYD3, SPTAN1, SPTLC1, SQLE, SRC, SREBF2, SRMS, SRRM3, ST6GALNAC6, ST7, STAG2, STARD3NL, STARD4, STAT2, STEAP1, STEAP3, STK11IP, STK26, STK3, STK39, STRBP, STRIP1, STRIP2, STX18, STX4, SUCO, SUGP1, SUMO1, SURF1, SVBP, SVIL, SYDE1, SZT2, TACC2, TAF5, TAF8, TATDN1, TAX1BP1, TBC1D13, TBC1D14, TBC1D24, TBC1D4, TBC1D7, TBL1X, TENT4B, TEP1, TEX264, TFB2M, TFDP2, TFR2, TGFB1, THAP4, THAP5, THOC7, THYN1, TIAM1, TIMCC, TLE5, TLK1, TLN1, TM9SF4, TMA7, TMBIM1, TMEM120B, TMEM128, TMEM181, TMEM184B, TMEM218, TMEM25, TMEM267, TMEM39B, TMEM43, TMEM51, TMEM54, TMEM63B, TMEM68, TMX1, TNIP1, TNK2, TNNT1, TNRC6B, TNRC6C, TOM1L1, TOP3B, TPCN1, TPD52L1, TPGS2, TPST1, TRAF2, TRAM1, TRAPPC10, TRAPPC4, TRIM35, TRIM4, TRIT1, TRPC4AP, TSC1, TSEN15, TSPAN3, TTC17, TTC31, TTC8, TTLL12, TUBE1, TWF2, UBA3, UBA6, UBAC2, UBE2A, UBE2D2, UBE2E1, UBE2V1, UBE3B, UBE3C, UBFD1, UBQLN4, UBR3, UBR7, UFC1, UFM1, UMPS, UNC13A, UNC93B1, UNK, UPF3B, UQCRC1, URM1, UROS, USB1, USP13, USP21, USP31, USP37, USP4, USP46, USP53, USP54, VAC14, VAMP2, VAPB, VAT1, VAV2, VCPKMT, VDR, VKORC1, VPS16, VPS26B, VPS26C, VPS35L, VPS36, VPS72, VTI1B, WARS1, WARS2, WASHC5, WDFY1, WDHD1, WDR13, WDR45, WDR59, WDR62, WHR1, WIPI2, WLS, WSB1, XPNPEP1, XPO4, XPO7, XRCC2, XRRA1, XYLT2, YEATS2, YEATS4, YES1, YIF1A, YIPF2, YJEFN3, YJU2B, YTHDC2, ZC3H13, ZC3H7B, ZCCHC14, ZCCHC2, ZCCHC9, ZDHHC18, ZDHHC20, ZDHHC4, ZDHHC5, ZFAND3, ZFAND6, ZFP64, ZGRF1, ZMYM1, ZNF185, ZNF202, ZNF226, ZNF227, ZNF326, ZNF337, ZNF37A, ZNF397, ZNF480, ZNF507, ZNF518A, ZNF562, ZNF587, ZNF700, ZNF74, ZNF778, ZNF800, ZNF839, ZNRF1, ZZEF1
Column: ncomms15522-s6.xlsx-Venn_Diagram_Y36C_specific_gene-AACS
Caption: Supplementary Data 5Gene Set Enrichment analysis of splicing modulator regulated genes in PHF5A WT and PHF5A Y36C cell lines

Genes (1327): AASDHPPT, ABCB7, ABCF1, ABHD14B, ABHD3, ABL1, ABR, ACBD3, ACYP1, ADAM17, ADGRG1, ADIPOR1, ADM, ADNP2, ADPRS, AHI1, AKAP11, ALDH1B1, ALG13, ALKBH5, AMOTL2, AMZ2, ANAPC16, ANGEL2, ANKRD40, ANKRD42, ANKRD49, ANKS6, ANP32A, ANXA7, AP1M2, AP1S1, AP1S2, AQR, ARC, ARF1, ARF4, ARF5, ARFGEF1, ARHGAP5, ARID1A, ARK2N, ARL4A, ARL5B, ARL6IP1, ARMC5, ARMCX3, ARMCX6, ARRDC3, ARRDC4, ASB6, ASCC2, ATAD2, ATF3, ATN1, ATOX1, ATP11A, ATP1A1, ATP1A3, ATP1B1, ATP5F1E, ATP5MC1, ATP6V0A1, ATP6V0C, ATP6V1E1, ATP6V1G1, ATRN, ATXN1L, AXIN2, AZI2, B3GALNT1, B4GALT5, BACE2, BAG1, BAG5, BAHD1, BAZ1A, BAZ2A, BBIP1, BCAR3, BCORL1, BCR, BECN1, BHLHE40, BICD2, BICRA, BLCAP, BLMH, BLOC1S2, BMI1, BMP1, BMS1, BOP1, BPNT1, BRCC3, BRF2, BTBD1, BTG1, BTG2, BUD13, BUD31, BZW1, BZW2, C10orf88, C11orf68, C12orf43, C14orf119, C15orf61, C18orf32, C1orf122, C1orf174, C2CD2L, C3orf38, C4orf46, C5orf22, C5orf24, C6orf132, C6orf136, C6orf62, C8orf76, C8orf82, C9orf78, CACYBP, CALR, CAMLG, CAMSAP1, CAND1, CANX, CAP1, CAPN10, CAPZA2, CARD10, CARD19, CARNMT1, CASP7, CAVIN1, CBLL1, CBX2, CBX3, CBX4, CBX8, CC2D1A, CCDC138, CCDC43, CCDC50, CCDC59, CCDC6, CCDC86, CCN1, CCN2, CCNB1IP1, CCNDBP1, CCNF, CCNH, CCS, CD163L1, CD63, CD81, CDC26, CDC37, CDC42, CDC42BPA, CDC42EP3, CDC42EP4, CDC45, CDC5L, CDC6, CDCA4, CDCA7L, CDK17, CDK2AP2, CDK8, CDKN1B, CDKN2A, CDKN2AIP, CDKN2C, CDX2, CENPF, CEP295, CEP76, CEP85, CFAP97, CFL2, CHCHD2, CHD1, CHD1L, CHD8, CHMP4B, CHMP4C, CHMP5, CHPF, CHPF2, CHST15, CIBAR1, CIP2A, CITED2, CKAP2L, CKLF, CKS2, CLK3, CLP1, CNN3, CNP, CNPPD1, CNPY3, COMMD5, COPA, COPB1, CORO1C, COX5B, COX6A1, COX7B, COX7C, COX8A, CPSF1, CRBN, CRCP, CREB3, CRIP1, CRKL, CRLF3, CRNKL1, CSNK2A2, CSRNP1, CST6, CSTF1, CSTF3, CTBS, CTCF, CTR9, CTSC, CTU1, CUL9, CWC15, CWC22, CYCS, CZIB, DAB2IP, DAPK3, DARS2, DBP, DCAKD, DCLRE1B, DCTN1, DCTN3, DCTPP1, DCUN1D2, DDI2, DDIT4, DDRGK1, DDX18, DDX24, DDX54, DDX6, DEDD, DEDD2, DENND10, DENND1A, DERL2, DGCR8, DHCR24, DHCR7, DHDDS, DHFR, DHODH, DHX30, DHX36, DHX8, DIABLO, DIDO1, DKK1, DLG5, DLX2, DNAJA2, DNAJB4, DNAJB9, DNAJC14, DNAJC21, DNAJC25, DNMBP, DNTTIP2, DPF2, DPP9, DPY19L4, DR1, DRG1, DSTN, DTWD1, DUSP1, DUSP14, DUSP4, DUSP5, DUSP6, DUSP7, DUSP8, DYNLRB1, E2F2, E2F8, EBNA1BP2, ECE1, ECHS1, EDC3, EDN1, EEF1G, EFNB2, EGLN2, EGR1, EGR2, EIF2B1, EIF2S1, EIF3F, EIF4E, ELF1, ELF3, ELK3, ELL, ELOA, ELOVL1, ELOVL6, EML2, ENDOG, ENDOV, ENSA, ENTPD2, ENY2, EOLA1, EOLA2, EPN2, EPRS1, EPS8, ERH, ERI2, ERLIN1, ERP29, ESCO2, ESF1, ESRP2, ETS2, ETV3, EXOC3, EXOSC4, F11R, F2RL1, FABP5, FADD, FAM110C, FAM135A, FAM149B1, FAM168B, FAM50A, FAM89B, FANCM, FARP1, FASTKD2, FBRS, FBXL16, FBXO21, FBXO31, FBXO33, FBXO5, FBXW2, FBXW7, FCF1, FEM1B, FEM1C, FEN1, FGFR1OP2, FGFRL1, FIZ1, FKBP1A, FKBP3, FKBPL, FN3KRP, FOS, FOSB, FOSL2, FOXN2, FOXP4, FRG1, FRS2, FYTTD1, G6PD, GABARAP, GABPA, GADD45GIP1, GAR1, GART, GATA2, GATAD2A, GCC1, GCOM1, GDE1, GDF15, GEM, GEMIN4, GEMIN5, GEMIN6, GET1, GFM1, GGNBP2, GHITM, GINS2, GIT2, GJB2, GJB3, GJC1, GLA, GLB1, GLE1, GLG1, GLRX5, GLUL, GMEB2, GNA11, GNA13, GNAI1, GNL1, GNL2, GORASP2, GOSR2, GPANK1, GPAT4, GPATCH3, GPN3, GPRC5A, GPX1, GRPEL1, GRPEL2, GRWD1, GTF2E2, GTF2F1, GTF3C4, GTPBP1, GTSE1, GULP1, GUSB, H2AZ2, HAPSTR1, HAT1, HAUS3, HBEGF, HCCS, HDIP1, HEATR1, HECTD3, HELQ, HELZ, HES1, HGS, HIF1A, HIGD2A, HIPK1, HIPK3, HK2, HLA-C, HMG20A, HMGB3, HMGN2, HMGN4, HNRNPUL1, HNRNPUL2, HOXA10, HOXA11, HOXA9, HOXB4, HOXB5, HOXB7, HOXB8, HPCAL1, HS3ST1, HSBP1, HSF2, HSPA13, HSPA4, HSPA5, HSPE1, HTATIP2, HTR7, HYAL2, HYPK, ICE1, ID2, ID3, IFFO2, IFIT5, IFITM1, IFITM2, IFNGR1, IFRD1, IFT52, IK, IKZF5, ING1, INO80, INO80B, INSIG1, INTS12, INTS6, IP6K1, IQCE, IRF2BP2, IRS2, ISCA2, ISG20L2, ITCH, ITGA5, ITGAE, ITGB1, ITPRIP, IWS1, JAG1, JMJD4, KBTBD2, KCMF1, KCNK5, KCTD5, KDM2A, KDM5B, KEAP1, KHNYN, KIF11, KIF21A, KIF2A, KIFC3, KLC3, KLF10, KLF2, KLF4, KLF5, KLF6, KLHL7, KPNA1, KPNA2, KPNA3, KPNA6, KRAS, LAMC1, LAMP2, LAP3, LARP6, LATS2, LDLR, LEMD3, LENG1, LEO1, LGALS1, LIF, LIMA1, LIN7C, LLPH, LMAN2, LMNB1, LMNB2, LRATD2, LRFN4, LRR1, LRRC14, LRRC47, LRRC8A, LSM7, LSS, LYN, LYRM2, MAD1L1, MAD2L1BP, MAFF, MAFG, MAFK, MAGEB2, MAGI1, MAN1A1, MAN2B2, MANBA, MANEAL, MAP1LC3B, MAP2K1, MAP2K3, MAP3K20, MAPK1, MAPK7, MAPKAPK2, MARCKS, MARVELD1, MAT2B, MAVS, MCM2, MCM7, MDFI, MDM2, MED1, MED10, MED17, MED19, MED21, MED26, MED28, MED8, MEPCE, METAP2, METRNL, METTL14, METTL16, METTL9, MEX3D, MFAP1, MFHAS1, MFN1, MGAT1, MGAT4B, MICB, MID1, MID1IP1, MIER1, MIER3, MIF4GD, MKRN1, MKRN2, MOAP1, MOGS, MPHOSPH10, MPV17L2, MRM3, MRPL15, MRPL16, MRPL19, MRPL23, MRPL27, MRPL28, MRPL36, MRPL41, MRPL44, MRPL46, MRPL49, MRPL50, MRPL54, MRPL9, MRPS17, MRPS24, MRPS30, MRPS35, MSN, MSTO1, MSX1, MT2A, MTERF3, MTERF4, MTFP1, MTG1, MTMR6, MTPAP, MTPN, MUL1, MXRA7, MYADM, MYC, MYH10, MYL12B, N4BP3, NAA15, NAA25, NAA38, NAA40, NAA50, NAB1, NAMPT, NARF, NCAPH, NCOR1, NDST1, NDST2, NDUFA12, NDUFA13, NDUFB11, NDUFS5, NDUFS6, NDUFV2, NDUFV3, NEDD4L, NEIL2, NEK6, NEU1, NFE2L2, NFE2L3, NFIC, NFKBIA, NFKBIE, NGDN, NHP2, NKAPD1, NKIRAS2, NKRF, NME1-NME2, NME2, NOAZFP, NOCT, NOL12, NOL3, NOL6, NOL9, NOP10, NPW, NR1D2, NR1H2, NR2C1, NR2F1, NR2F2, NR2F6, NR4A2, NRAS, NRBF2, NRIP1, NSA2, NSDHL, NSFL1C, NT5E, NUAK2, NUDT16, NUDT21, NUDT4, NUDT4B, NUFIP1, NUP62, NVL, NXF1, NXN, NXT1, OAZ2, OBI1, OCEL1, OCLN, OGDH, OGFOD1, ONECUT3, OPLAH, ORC4, OSBP, OSBPL5, OSBPL7, OVCA2, OVOL1, PABPN1, PAIP1, PARD6B, PASK, PAWR, PCGF6, PDCD7, PDCL, PDE12, PDE4B, PDGFB, PDIA3, PDIA4, PDRG1, PDXP, PELO, PER1, PEX12, PEX26, PFKFB3, PGAM1, PGK1, PGM2, PHAF1, PHAX, PHB1, PHF13, PHF2, PHKA2, PHLDA1, PHLDA2, PHLDA3, PHPT1, PHTF2, PIAS3, PIGG, PIGL, PIGS, PIM1, PIP4P1, PIR, PLAAT3, PLAUR, PLD6, PLIN3, PLK2, PLPBP, PLPP2, PMAIP1, PMPCA, PMS2, PNO1, PNP, PNRC2, POC1B, POFUT2, POFUT4, POLR1B, POLR1F, POLR2C, POLR2D, POLR2F, POLR2J, POLR2J3, POLR2K, POLR2L, POLR3C, POLR3D, POMP, POP7, PPAT, PPFIA1, PPIB, PPIG, PPIH, PPM1A, PPM1D, PPP1R10, PPP1R15A, PPP1R15B, PPP2CA, PPP2R2A, PPP2R5E, PPP3CC, PRAG1, PRDM4, PRDX1, PRKACB, PRMT1, PRMT2IP, PRR13, PRSS8, PSENEN, PSIP1, PSMA6, PSMB7, PSMC1, PSMC2, PSMC3, PSMC6, PSMD10, PSMD12, PSME1, PSMG3, PTBP2, PTCD1, PTDSS1, PTK7, PTRH1, PUS3, PWP1, RAB11A, RAB24, RAB3A, RAB3GAP1, RAB5A, RAB7A, RAB8A, RAD1, RAE1, RALBP1, RAMAC, RANBP1, RANBP2, RANBP9, RARS1, RASA1, RASL11A, RBAK, RBM14, RBM17, RBM19, RBM7, RBMS1, RBMX2, RBSN, RCC1, RCHY1, RDH13, REXO4, RFC1, RFC3, RGMB, RGS16, RGS2, RGS3, RHOBTB3, RHOC, RING1, RIOK2, RIOK3, RIPK2, RIPK4, RLF, RLIM, RNF11, RNF111, RNF114, RNF13, RNF138, RNF139, RNF14, RNF145, RNF168, RNF20, RNF215, RNF4, RNF43, RNF6, RNPEP, ROCK2, RP9, RPF1, RPL10A, RPL14, RPL15, RPL19, RPL22L1, RPL23, RPL29, RPL34, RPL35A, RPL36A, RPL36AL, RPL37, RPL38, RPL39, RPL6, RPL8, RPP14, RPRD1B, RPS10, RPS11, RPS17, RPS26, RPS27, RPS27A, RPS6KA3, RPUSD2, RPUSD4, RRM2, RRP15, RRP36, RSBN1, RSBN1L, RSL1D1, RSL24D1, RTL6, RTRAF, RTTN, RYBP, S100A14, S100A16, S100A6, S100PBP, SAC3D1, SACK1D, SAFB, SAP18, SART1, SBDS, SBNO1, SCAF8, SCNM1, SCO1, SCO2, SCYL2, SDCCAG8, SDF2, SDF2L1, SEC14L1, SEC24D, SEC61B, SEC62, SECISBP2, SELENOH, SEMA4C, SEMA7A, SERBP1, SERF2, SERINC1, SERP1, SERPINB1, SERPINE1, SERPINH1, SERTAD1, SERTAD3, SF3A1, SF3B4, SGO1, SGSH, SH3BGRL3, SH3BP4, SH3BP5L, SH3KBP1, SH3RF1, SIAH2, SIK1, SIKE1, SIRAL1, SIRT1, SIVA1, SIX4, SKA2, SKIC3, SKP1, SLC10A3, SLC25A10, SLC25A23, SLC25A28, SLC25A30, SLC25A33, SLC25A5, SLC30A1, SLC35A1, SLC35E1, SLC35F3, SLC61A1, SLC7A5, SMARCE1, SMC2, SMC6, SMUG1, SMYD2, SNAI1, SNAPC2, SNAPC3, SNIP1, SNRNP25, SNRPA, SNRPD3, SNRPE, SNX19, SOCS2, SOX9, SP3, SPATA2, SPATS2L, SPCS2, SPRY2, SPRY4, SPTY2D1, SRA1, SRF, SRP14, SRPK2, SRPRB, SRPX, SRR, SRXN1, SSBP1, SSH2, SSR2, SSU72, SSX2IP, STARD7, STIM2, STK17A, STK36, STK38, STK4, STMN1, STRN3, STX16, SUMO2, SUPT6H, SUPT7L, SUPV3L1, SUV39H2, SYBU, SYF2, SYT1, TAB2, TACC1, TAF4, TAF5L, TAF6, TAF6L, TANK, TARDBP, TARS1, TBC1D15, TBC1D23, TBCE, TCIRG1, TDP2, TENT5A, TERF2IP, TET3, TFCP2, TGFA, TGFBR2, TGS1, THAP1, THBS1, THG1L, THOC3, THUMPD1, TICAM2, TIMM13, TIMM22, TIMM23, TIMM29, TIPARP, TIPIN, TJP1, TLCD5, TLE3, TMED4, TMED7, TMED9, TMEM102, TMEM107, TMEM115, TMEM131L, TMEM141, TMEM165, TMEM167A, TMEM177, TMEM179B, TMEM183A, TMEM184C, TMEM200A, TMEM201, TMEM208, TMEM222, TMEM223, TMEM39A, TMEM41A, TMEM80, TMEM94, TMF1, TMSB4X, TMUB1, TNFAIP1, TNFAIP3, TNFRSF10D, TNIK, TOB1, TOB2, TOE1, TOMM22, TOMM6, TOMM70, TOP3A, TOR1A, TP53BP2, TP53RK, TPBG, TPRKB, TRAFD1, TRAPPC5, TREX1, TRIAP1, TRIM56, TRIR, TRMT6, TRPM7, TSC22D2, TSLIG3A, TSPYL2, TSSC4, TSTD1, TTC1, TTC38, TTC9C, TTF1, TTI1, TUBA1B, TUBA4A, TUBB2A, TUBGCP3, TUFM, TUFT1, TULP3, TUSC2, TUT7, TWF1, TXLNG, TXN, TXN2, TXNDC5, TXNL1, TYW5, UAP1, UBB, UBE2G1, UBE2I, UBE2N, UBL7, UBR4, UGCG, UGGT1, UIMC1, UNC50, UNG, UQCC3, UQCRFS1, URB2, URGCP, USP38, USP8, USP9X, UTP11, UTP14A, UTP15, UTP18, UTP23, VAPA, VEGFB, VEZF1, VGF, VIRMA, VMA12, VMA22, VPS11, VPS13B, VPS18, VPS25, VPS37B, WBP11, WDR4, WDR82, WDR89, WHAMM, WIPF2, WNK1, WNT16, WRAP53, WTAP, WWC1, WWC2, WWTR1, XAB2, XIAP, XRCC4, YIF1B, YIPF5, YRDC, YWHAG, YY1, ZBTB11, ZBTB20, ZBTB24, ZBTB33, ZBTB39, ZBTB43, ZBTB49, ZBTB5, ZBTB6, ZBTB7A, ZBTB7B, ZBTB9, ZC3H12A, ZC3H15, ZC3H4, ZC3HAV1, ZCCHC7, ZDHHC13, ZFAND2A, ZFC3H1, ZFP36, ZFX, ZFYVE27, ZIC2, ZIC5, ZKSCAN5, ZMYM3, ZMYM5, ZMYND19, ZNF165, ZNF180, ZNF184, ZNF200, ZNF215, ZNF217, ZNF251, ZNF264, ZNF267, ZNF275, ZNF280D, ZNF281, ZNF296, ZNF316, ZNF324, ZNF335, ZNF35, ZNF394, ZNF408, ZNF410, ZNF414, ZNF428, ZNF496, ZNF503, ZNF511, ZNF512B, ZNF513, ZNF526, ZNF543, ZNF544, ZNF57, ZNF574, ZNF584, ZNF592, ZNF593, ZNF597, ZNF622, ZNF639, ZNF687, ZNF689, ZNF696, ZNF721, ZNF746, ZNF768, ZNF776, ZNF777, ZNF787, ZNF83, ZNFX1, ZNG1E, ZPR1, ZRANB1, ZSCAN29, ZSWIM6, ZSWIM7, ZUP1, ZYX
Column: ncomms15522-s6.xlsx-WT_specific_gene_GSEA-Unnamed_1
Caption: Supplementary Data 5Gene Set Enrichment analysis of splicing modulator regulated genes in PHF5A WT and PHF5A Y36C cell lines

Paper: PMC5458519 (part 1 of 4)
